Paper: PMC5386488
Source: Rummagene, which extracts columns of genes from supplementary tables. Genes are given as human symbols even where the study used another organism, and not in the table's order.

Column: cddis201744x1.docx-0-Gene_symbol
Caption: Click here for additional data file
Genes (9): ANGPTL4 BCOR BMF IL11 ODAPH PDGFB PMEPA1 SKIL SNAI1
